Source: Rummagene, which extracts columns of genes from supplementary tables. Genes are given as human symbols even where the study used another organism, and not in the table's order.

Genes (5): CHI3L1, CHI3L2, CHIA, CHIT1, OVGP1
Column: 11248_2025_Article_455.nxml-Table_1-Human

Paper: PMC12464116
